Gene lists read by software from the paper's tables and supplementary files (Rummagene). Names were converted to human gene symbols, whatever the organism studied; row order is not kept.

Genes (235): SCYL2, GLUL, TIMM13, MCM2, TAB1, EDC4, RAB29, SFPQ, COLGALT1, CPSF6, EZR, SMCO1, GIGYF2, HNRNPUL1, HCFC1, ELN, RARS1, DHPS, RAPGEF3, RAC1, OSBPL1A, HNRNPA1, DCTPP1, LTV1, PRKDC, PPP6C, NAP1L4, RAB7A, FBXW11, ZC3H7A, NSMAF, ATG4B, TRAF3, CCT8, RBMS3, VIPAS39, IL16, FN1, CAPZB, HGS, DUSP16, IWS1, RAB5A, BTF3, CSNK2A1, RPL13, AP3B1, RELB, TSC2, MCM5, TXNRD1, XRCC6, STRN, KBTBD4, ACSL4, RASGRP1, NUP214, YTHDF3, PPP2CB, SF1, RPLP2, AGO2, UBC, CBL, EIF5B, MCM7, DICER1, AKT3, CCT4, CDC37, NPM1, CCT2, SRRM1, PDCD6IP, VPS33B, TNRC6B, RBM12, PPP2R1A, CCT5, MTHFD1, TRIP6, MOGS, FUBP3, RPL22, TGFB1I1, CCT6A, NUP153, GCN1, CAPN1, PCM1, VAT1, DLD, PDCD6, AIMP2, HTATSF1, ATG14, OLA1, ERO1A, FKBP15, LASP1, NUP88, PTMS, STRN3, IRAK3, TUFM, HECTD1, PTPN23, DYNLL1, PPIA, RCN2, ULK1, RPS3A, UBB, DAZAP1, SEC31A, RNPS1, CDKN2A, H3-5, NAP1L1, SEC23B, EPRS1, CCT3, SCP2, CSNK2B, FMNL1, WAS, EVL, AHCYL1, TANK, MAPK14, DIAPH2, PRR23E, UBE2O, CAPN6, NSDHL, SEC24D, ATG2B, HNRNPK, NCF2, PPP2R2A, LRRFIP1, TUBGCP2, PAICS, LUC7L2, RBBP5, ZC3H18, DCAF1, NRAS, DDX1, TRIM27, VCP, CLIC2, STRN4, MCM3, MARS1, IPO5, RPLP0, SRSF2, OTUB2, DERA, ULK2, TUBGCP3, ALDH16A1, KCTD5, SRRM2, RUBCNL, XRCC5, DNM2, BLOC1S1, GSK3A, YTHDF1, ABRAXAS2, LDOC1, EIF4E2, SEC13, IRAK4, DNAAF5, EIF3C, FUBP1, ANAPC2, TUBG1, TLR2, NONO, MZT2B, SEC23A, GPD1L, CXCL8, B2M, TAB3, RTRAF, USP11, NACA, SARNP, SORBS1, KHSRP, DOK3, ACBD3, MAPK9, FUCA1, PPIE, NSFL1C, RB1CC1, TRAF6, ATG2A, PLOD3, ASH2L, MOB4, NUDT21, ARL8B, USP9X, WASHC5, VASP, DPP9, ACAP1, SOWAHD, RTCB, PRRC1, PCBP1, KHDC4, TARDBP, IFI30, TMED10, DPY30, CCT7, EIF2AK3, ATP6V1H, TIMM8A, CTSG, BAX, RAB11B, COPS5, SOCS3, UVRAG, HAAO, SPRR2A
Column: 13059_2025_3854_MOESM3_ESM.tsv--Human_name

Paper: PMC12642385
